Paper: PMC9653831
Source: Rummagene, which extracts columns of genes from supplementary tables. Genes are given as human symbols even where the study used another organism, and not in the table's order.

Column: ijms-23-13280.nxml--Molecule
Caption: under evaluation compared to a sham-controlled group in participants with GA secondary to AMD. (**Table 3**)  Summary of complement-modulating molecules undergoing clinical trials, gene-therapy-based and notComplement TargetCFHCFBC3C5 + properdineC5CD59CFI
Genes (10): ABCA1, C2, C3, C9, CFB, CFH, CFI, HMOX1, LIPC, VEGFA

Column: ijms-23-13280.nxml--Unnamed_4
Genes (6): C3, C5, CD59, CFB, CFH, CFI
